Paper: PMC6368510
Source: Rummagene, which extracts columns of genes from supplementary tables. Genes are given as human symbols even where the study used another organism, and not in the table's order.

Column: 10616_2018_Article_272.nxml--Gene
Caption: two-step real-time RT-PCR (QuantStudio™ 6 Flex Real-Time PCR System; Applied Biosystems, NJ, USA) using RT**2**  Primer sequences of bovine TLRs and the housekeeping geneTLR1TLR2TLR3TLR4TLR5TLR6TLR7TLR8TLR9TLR10HPRT-1b
Genes (10): TLR1, TLR10, TLR2, TLR3, TLR4, TLR5, TLR6, TLR7, TLR8, TLR9
